Paper: PMC4667439 (part 3 of 3)
Source: Rummagene, which extracts columns of genes from supplementary tables. Genes are given as human symbols even where the study used another organism, and not in the table's order.

Column: ncomms9306-s3.xlsx-Tabelle1-Symbol
Caption: Supplementary Data 2Core transcriptome signature of human memory CX3CR1+ CD8+ T cells
Genes (349): ABHD17A, ABHD17C, ABI3, ACSL5, ACTN4, ADGRG1, ADGRG5, ADRB2, AGPAT4, AGTRAP, AKR1C3, ANXA4, APLP2, APMAP, APOBEC3C, APOBEC3G, APOBEC3H, ARAP2, ARF6, ARHGAP11A, ARHGAP18, ARHGAP26, ARHGEF12, ARL6IP1, ARL8A, ARPC5L, ARSD, ATOSB, ATP1A3, ATP2B4, ATP9A, ATXN1, B2M, B3GAT1, B4GALT6, BATF, BMF, C12orf75, C1orf21, C1orf216, CACNA2D2, CALR, CAPN2, CAPNS1, CAPZA1, CAST, CCL4, CCL5, CD160, CD2, CD244, CD58, CD63, CD72, CD74, CD84, CD93, CD99, CEP78, CHN2, CIITA, CLCF1, CLEC2B, CLIC1, CMC1, COLGALT2, CPPED1, CRIM1, CST7, CTNNA1, CTSC, CTSW, CX3CR1, CYRIA, DCLRE1A, DGKQ, DLG5, DNAJC1, DPYSL2, DTHD1, DTL, DUSP8, DYNLL1, DYNLRB1, E2F3, EFHD2, EFNA5, EIF4G3, ELF4, ENPP4, ENPP5, EOGT, EOMES, EPS15, ERRFI1, F2R, FASLG, FCGR2C, FCGR3A, FCRL6, FGFR2, FGL2, FGR, FHIP2A, FLNA, FRMPD3, FYN, GAB3, GALNT3, GAS7, GCLM, GEMIN7, GET3, GFI1, GK5, GLTP, GLUL, GNAO1, GNG2, GNGT2, GPR137B, GPR174, GSK3A, GZMA, GZMB, GZMH, HDAC9, HEATR9, HIVEP3, HOPX, HOXC4, IDH2, IDS, IFI16, IFNG, IFNLR1, IKZF3, IL2RB, IL5RA, IQGAP1, IQGAP2, ITGAL, ITGAM, ITGAV, ITGB1, ITGB2, ITM2A, ITPRIPL1, ITPRIPL2, JAKMIP2, JAZF1, KIAA1671, KIF11, KIF21A, KIR3DL2, KLF10, KLRD1, KLRF1, KLRG1, LCP1, LGALS1, LGR6, LILRB1, LIMA1, LITAF, LLGL2, LPCAT1, LPP, LTBP4, MACF1, MAF, MAP3K20, MAP3K8, MAPK7, MARK4, MBP, MCTP2, MIDN, MSC, MSN, MTPN, MTSS1, MUC12, MUC16, MXRA7, MYL12B, MYO1F, MYO1G, MYO6, NAA50, NATD1, NCKAP1, NFATC2, NHERF1, NKG7, NMUR1, NPC1, NRROS, NUSAP1, OASL, PAFAH2, PALM2AKAP2, PAM, PARP15, PATL2, PDGFD, PDLIM1, PDZD4, PFN1, PHLDB2, PHPT1, PICALM, PIK3AP1, PLAAT3, PLCG2, PLEK, PLEKHF1, PLEKHG3, PLEKHO2, PLOD1, POFUT4, PPP1CA, PPP2R2B, PPP2R5C, PRF1, PROK2, PRR11, PRR5L, PRSS23, PSMA6, PTGDR, PTP4A2, PTPN12, PTPN18, PTPN22, PTPRE, PTPRJ, PTPRM, PTTG1, PXN, PYCARD, PYHIN1, RAB1B, RAB27A, RAB27B, RAB29, RAB37, RAB8B, RABGAP1L, RAP1GAP2, RAP2A, RAP2B, RAPGEF1, RASSF1, RDH10, RGS9, RHBDF2, RHOB, RHOC, RNF167, RNF19A, RPS6KA1, RRM2, RUNX3, S1PR5, SAMD3, SASH3, SCD5, SEMA4A, SETBP1, SH2D1A, SH3BGRL3, SH3BP2, SLAMF6, SLAMF7, SLAMF8, SLC15A4, SLC16A6, SLC20A1, SLC25A20, SLC2A1, SLC4A4, SLC9A9, SLCO4C1, SMAD7, SOX13, SPIRE1, SPN, SPON2, SPRED1, SRGN, ST7, ST8SIA4, ST8SIA6, STARD3NL, STOM, STX11, SUSD1, SYNE1, SYT11, SYTL3, TARP, TBC1D19, TBK1, TBKBP1, TBX21, TESC, TGFBR3, TIGIT, TLN1, TLR3, TMCC3, TMEM181, TNFRSF1B, TNFRSF9, TOGARAM2, TOP2A, TOR2A, TOX, TPM4, TPP1, TPST2, TRAPPC2L, TRPS1, TSEN54, TSHZ3, TSPOAP1, TTC16, TTC38, TTYH2, TUBB4A, UBE2F, USB1, USP28, VANGL1, VASP, VAV3, VCL, VPS37B, WEE1, WIPI1, YPEL1, YWHAQ, ZBTB38, ZEB2, ZMPSTE24, ZNF365, ZNF532, ZNRF2

Column: ncomms9306-s5.xlsx-RNA_signature-Gene_Symbol
Caption: Supplementary Data 4Overlap of proteome and transcriptome analysis for core signature
Genes (187): ABHD17A, ABI3, ACSL5, ACTN4, ADGRG1, AGTRAP, AKR1C3, ANXA4, APMAP, APOBEC3C, APOBEC3G, ARAP2, ARF6, ARHGAP11A, ARHGAP18, ARHGAP26, ARHGEF12, ARL8A, ARPC5L, ATP2B4, B2M, C12orf75, CACNA2D2, CALR, CAPN2, CAPNS1, CAPZA1, CAST, CCL5, CD2, CD63, CD74, CD84, CD99, CEP78, CLIC1, CMC1, CPPED1, CST7, CTNNA1, CTSC, CTSW, DCLRE1A, DGKQ, DNAJC1, DPYSL2, DTL, DYNLL1, DYNLRB1, EFHD2, EIF4G3, ELF4, ENPP4, EOGT, EOMES, EPS15, FCGR3A, FGR, FHIP2A, FLNA, FYN, GAB3, GCLM, GET3, GLTP, GLUL, GNAO1, GNG2, GNGT2, GSK3A, GZMA, GZMB, GZMH, HOPX, IDH2, IDS, IFI16, IKZF3, IQGAP1, IQGAP2, ITGAL, ITGAM, ITGB1, ITGB2, KIAA1671, KIF11, KIF21A, KIR3DL2, KLRD1, KLRF1, KLRG1, LCP1, LGALS1, LIMA1, LPCAT1, LPP, MACF1, MBP, MCTP2, MSN, MTPN, MTSS1, MXRA7, MYO1F, MYO1G, MYO6, NAA50, NFATC2, NHERF1, NPC1, NUSAP1, OASL, PALM2AKAP2, PDLIM1, PFN1, PHPT1, PICALM, PIK3AP1, PLCG2, PLEK, PLEKHF1, PLEKHG3, PLEKHO2, PPP1CA, PPP2R5C, PRF1, PSMA6, PTP4A2, PTPN12, PTPN18, PTPN22, PTPRE, PTPRJ, PXN, PYCARD, PYHIN1, RAB1B, RAB27A, RAB8B, RABGAP1L, RAP1GAP2, RAP2A, RAP2B, RAPGEF1, RASSF1, RDH10, RHOC, RPS6KA1, RRM2, RUNX3, SASH3, SEMA4A, SH2D1A, SH3BGRL3, SLAMF6, SLAMF7, SLC25A20, SLC2A1, SLC9A9, SPN, SRGN, STOM, STX11, SYNE1, SYTL3, TBK1, TBX21, TLN1, TLR3, TOP2A, TOR2A, TPM4, TPP1, TPST2, TRAPPC2L, TTC38, TUBB4A, UBE2F, USP28, VASP, VAV3, VCL, VPS37B, YWHAQ, ZBTB38, ZEB2, ZMPSTE24
